Paper: PMC11063283
Source: Rummagene, which extracts columns of genes from supplementary tables. Genes are given as human symbols even where the study used another organism, and not in the table's order.

Column: DataSheet_1.docx-1-Hugo_Symbol
Genes (21): PTEN, RYR2, LINGO2, MUC17, FILIP1, TP53, SPTA1, LRP1B, MUC16, HMCN1, TTN, SPOP, CSMD1, FOXA1, CNTNAP5, SYNE1, ATM, CSMD3, RP1, USH2A, FLG2

Column: DataSheet_1.docx-2-Hugo_Symbol
Genes (20): CSMD3, USH2A, HMCN1, FOXA1, MUC16, TP53, KMT2D, ATM, LRP1B, MUC17, SPTA1, CNTNAP5, RP1, RYR2, SYNE1, SPOP, KDM6A, TTN, KMT2C, PTEN
